Source: Rummagene, which extracts columns of genes from supplementary tables. Genes are given as human symbols even where the study used another organism, and not in the table's order.

Genes (31): APOB, CASR, CD58, CFTR, COL4A3, CYBB, DMD, F8, F9, FAS, FBN1, FGFR2, FKTN, FOXF1, GUSB, HBB, HEXB, IDS, LDLR, LDLRAP1, MECP2, MID1, NF1, OAT, OPA1, PDHX, RP2, RPS6KA3, TAF1, UBE2T, VHL
Column: v1.xml-Table_3-Altered_Gene

Genes (9): ABL1, APC, BRCA1, CAD, CDH1, KMT2A, MYB, NIPAL2, SMARCB1
Column: v1.xml-Table_5-Altered_Gene

Paper: PMC13744031
